Paper: PMC11319772
Gene lists read by software from the paper's tables and supplementary files (Rummagene). Names were converted to human gene symbols, whatever the organism studied; row order is not kept.

Column: 44321_2024_100_MOESM1_ESM.pdf-7-Flow_cytometry_antibodies
Genes (15): CD69 CD74 EHD1 LAMP1 CD200R1 IL2RB KLRC1 CD4 SELL CD40 CD274 CD80 CD44 TNFRSF4 CD8A
